Paper: PMC9033827 (part 2 of 2)
Source: Rummagene, which extracts columns of genes from supplementary tables. Genes are given as human symbols even where the study used another organism, and not in the table's order.

Column: 41467_2022_29884_MOESM8_ESM.xlsx-Fig_s2g-intersect_with_RNAi_screen_n_10
Genes (10): KIF15, MAP3K2, CCNB1IP1, RPS27A, CTNNB1, PDK1, NRN1, THAP5, RPS6, CASP8AP2

Column: 41467_2022_29884_MOESM8_ESM.xlsx-Fig_s2h-astrocyte_n_1478
Genes (1435): FAM111A, PGM3, MAP4K3, TANC1, NRCAM, DIAPH2, JAM3, KDSR, PARP2, SETD2, ZC3H13, FBXO3, WNK1, AEN, IFRD1, NFX1, LRPPRC, RNF19A, ZNF800, PURB, BBX, GRIP2, CDK14, HMGCR, ARGLU1, PYGB, PCDHB16, TRNT1, NCBP2, UFM1, HES7, HSP90AA1, SATB1, ANKRD12, SEL1L3, SLC20A1, THUMPD1, CTTN, UVRAG, SFSWAP, XPO1, TCERG1, SPOP, KBTBD2, ADNP2, MRPS25, DNAJB6, NAA16, USP9Y, RAB6A, OGA, HAP1, GTF2I, ACVR2B, GNL3, PIGL, CEP78, SMAD5, MTF2, MICU1, PRPF38A, FRMD4A, N4BP2, PLEKHA4, NUP42, CPSF6, ACIN1, MACROH2A1, TSC22D2, ZNF711, ANKRA2, FOXRED1, PTPN1, HNRNPM, RLF, ZNF160, PRRC2B, KPNA1, HELLS, JADE1, MLH1, ACAP2, ZBTB20, SULT1C2, ATF5, SLC1A3, RGS17, FOXP1, EVL, TUT7, SMC5, PRKRIP1, RNMT, UBN1, EHMT2, TRA2B, ZNF207, GPCPD1, SMCHD1, SRPRA, TSHZ2, PPP2CB, FGF13, ARL6IP6, EVI5, ZNF529, PUS7L, MSMO1, ZC3H6, CKAP2, UXS1, MGRN1, MAP2, SNX27, SART1, RRM2B, TRPM4, EP300, CWC25, BABAM2, SIPA1L1, BAALC, KCTD7, ZNF721, PTCD3, DLG1, PRELID2, DDX39A, NOVA1, ABI2, TRPS1, CMPK1, SUPT6H, AKAP8, SBNO1, DAAM1, TSC1, DIAPH3, ARIH2, EXTL2, CCDC34, MON2, EXOSC9, PABIR2, GUF1, SPAG5, SUGT1, GSPT2, ASCC3, CABIN1, PPM1A, DST, FYRD1, ZMAT1, TRIM9, SYNE2, GOLGA4, KIDINS220, DYNC2I1, TMEM41B, CBS, MKLN1, UTRN, CPEB2, TLK2, LUC7L3, MORC3, MGME1, TRAPPC3, SREK1, DDX3Y, CHERP, THOC2, DIXDC1, NT5DC2, ZNF511, TNRC6B, PRR11, ZNF106, HELZ, CUL4A, MTRR, DCAF11, AKAP9, MKNK2, RAD18, PABPN1, ARHGAP21, TGIF2, WSB1, ARHGAP35, CAPN7, DIP2A, NADK2, CEP135, EXT2, RIOK3, EWSR1, ATAD2, PANK3, UBA5, PPFIA1, AASS, IPO9, DIS3L2, BIRC2, SENP6, WDR33, FLCN, PIAS2, SPAG9, RUFY3, ZBTB21, UBN2, DYNC1LI1, STIM2, OXSR1, USP36, ANKIB1, SRP54, SLC33A1, RGS6, ZNF83, DDR2, CDK1, TTC19, TMEM131, TRAPPC6B, IFT54, UBQLN1, TNRC6A, ORC4, ORC5, RCOR3, ACSL3, PIP5K1A, LZTFL1, ATR, TSPYL2, ATXN1, PNP, GPR155, HIBCH, PPP1R2, PIK3C3, GIGYF2, BTN2A1, ZNF528, BDP1, FAXDC2, SLC25A26, UTP14C, DCLK2, WBP4, DHX29, LAS1L, CRYZL1, LTN1, ARMCX3, PRC1, NISCH, PGAP1, MED13, RSBN1L, GTF2A1, KIAA1958, CCAR1, DHX9, CLN5, AGFG1, BRWD1, MTERF4, AKAP10, HYCC2, POLR2A, DNAJC25, PAK3, ZBTB10, FN3KRP, CKAP5, EPN2, CRY2, FAM133B, BCL6, TMPO, SYNE1, POLDIP3, EMSY, SCAF4, UTY, TMEM237, ASNS, KIF1A, BRAF, PTAR1, UBR3, TIA1, USP40, EFNB2, HIF1A, ARHGEF12, SON, SLC35F5, NUDT16, RSRP1, COL9A3, GLS, RNF150, CNOT9, UBE2F, SLC35E1, TMEM259, TMEM245, ZFYVE16, TPD52L2, CLK1, SRP19, ATPAF1, MAFG, CFAP44, ITSN1, ZNF654, WHAMM, REV1, ADAR, LDLR, SMURF2, ERICH1, DRC9, GPALPP1, KBTBD6, PHF21B, MAP1A, NHLRC3, MCL1, PKN2, DR1, PRMT2, MTURN, SPATA22, HMX1, CASC3, DDX42, VEZT, BAIAP3, LSG1, SMG6, INTU, FBXW7, MCM3, CCNL1, HSPA1B, TRIM37, RBPJ, THY1, PARP14, NSUN2, RPGR, AKAP12, KLHL42, SRPK1, NPHP3, SLC4A4, SUGP2, ESCO1, ZNF44, PHF6, RAI14, MPHOSPH9, SSBP2, CPSF3, BAZ2B, PAFAH1B1, SLC7A11, PABPC4, WDR26, NFIA, FNBP1L, TIMELESS, SUPT5H, USP8, GAD1, PCSK5, COPA, OSBPL1A, OSBPL6, KHSRP, COBL, WASHC4, RGS12, IMPDH1, ARHGEF6, DENND4C, TEAD1, FBXO22, ATM, DNAJC10, PCDH9, TMEM50B, PSMC1, CCNC, NFATC4, RBM33, RAB3GAP1, RIF1, MCM4, ASB8, MAP3K2, SLC44A1, ANAPC5, EIF2S3, EXOSC8, ELP6, PHF14, KDM4A, SENP2, FAM181B, SLMAP, BICD1, TRIP12, WNK3, PER1, EEA1, CAMK2D, SLC30A9, LONP1, TRIM24, IARS1, PFKP, CEP68, ASH1L, SSBP4, LARS1, BMS1, ZNF766, KIF15, SLC22A17, ARMCX4, KDM5C, VPS53, GOSR1, PRPF39, PUM3, PXDN, SRSF11, PRPF6, LONRF2, DIP2B, PDCD11, INSIG1, GNB5, ACYP2, ATG14, BAZ1B, PRPF3, FAHD1, VEZF1, DNMT1, SENP7, ANKZF1, SLC38A2, SLC38A1, ARID4B, AKAP8L, HSPH1, SNAP29, RBAK, FTSJ3, POFUT4, ZNF273, MAP2K7, SFXN3, POLR2H, ALDH3A2, TMEM170A, PSME3IP1, CSPP1, CRAMP1, CWF19L2, STK32A, FBXO9, PUM2, EPRS1, MAT2A, SERTAD2, MNS1, CENPE, DDX6, PSMC6, RIMKLB, VPS8, USP16, ZNFX1, ATRX, MAP4, MSH3, ZNF439, ITSN2, COL6A1, GLRX3, NAP1L4, APOL6, DMAC2L, QKI, FAM161A, HNRNPA2B1, SUN1, PHC3, HNRNPL, MEIS1, TUG1, GOLGB1, KDM2A, KMT2A, PTPRS, RANBP2, CXCL3, SAPCD2, EEIG1, NDUFAF4, GLYR1, ZNF445, ZNF791, KTN1, FANCI, EZH2, NUP54, SPTY2D1, PARP8, PDGFRA, UBR5, NPAS2, ABCF1, NCOR1, SCD, CALD1, NRP2, TRAF4, CCDC93, ADAM9, SEC16A, SEC22A, PDK1, DCUN1D4, TFG, PTPN12, MIF4GD, MYH10, SP100, SPRED1, ZC2HC1A, ZBTB11, UIMC1, NCAPH2, ZNF91, RANBP6, LUC7L, BIRC6, NADSYN1, YIPF4, ZC3HAV1, SPATS2, BPTF, POM121C, TAF11, LENG8, KHDC4, SEC31A, NOL3, CDC37, ANKS3, COPB1, DHX57, SLTM, YAP1, ONECUT2, SLC25A12, FAM13B, SIRAL2, PPP1R3C, DYNC2LI1, YTHDC1, C5orf24, LPIN1, ARHGEF26, ASIC4, USP33, RSAD1, YIPF6, CDK12, MAP3K20, SAFB2, RBM25, PPP2R3C, NKTR, PRPS1, ZSCAN18, SPTAN1, TOP2A, FUBP1, VPS36, ANKRD28, GCC2, LIG1, MYG1, LYST, CEP128, NSF, LARP7, COPB2, ZHX1, NAGK, FERMT2, BAZ1A, BRWD3, CCNT2, CHD6, CDC42EP3, FAM13A, KNOP1, MMP16, TRIM44, CENATAC, TMF1, PBK, ZNF844, RBM5, PNISR, CCZ1B, UBE2C, ZNF638, ZNF667, LYPLAL1, LRP1, ZNHIT6, ZNF608, CCNH, LAMC1, SNRNP70, H1-3, RUFY2, GRIA2, GPX8, SUPT20H, EPHA3, MYO6, IFI16, CHD7, BRD10, KIF20B, SRRT, CENPC, LBR, CIB1, MTR, RNF10, PSME4, IFT81, EPB41L5, RLIM, SLC4A7, MAP9, TMCC1, AGO3, TIMM44, TRPC4AP, CDC27, CCP110, NOM1, MARF1, ARHGAP5, SS18L1, SPECC1, STT3B, ZRANB1, CLASP1, LARP1, RBM12B, MLLT6, CCDC14, TIAL1, GBE1, GTPBP10, WDFY3, STARD4, PROX1, RAD50, PIBF1, PCDH17, DHX36, VPS13A, PRUNE2, PCID2, ZBTB44, OFD1, FAM219A, MCM3AP, SOS1, ASAP1, FOXJ3, SOX11, PLAT, EXTL3, GON4L, PKD1, ARFGAP1, DZIP1, MTMR9, RORA, DNAJC13, EED, PAG1, NELFCD, C6orf62, ZEB2, AARS1, ASRGL1, PLXNB2, STAG1, ZNF121, PRPF40A, TUT4, ZNF292, ARL5A, PRKAG1, TLK1, OSBPL3, TJP1, DDX3X, ARL5B, IPO7, DNPEP, AFAP1L1, CWC27, DDX17, SLC11A2, PANK2, HIBADH, GPATCH1, ZNF197, NUDT3, PRDM2, DERL1, MRPL1, TMEM165, IRF2BP2, BIRC5, ZMYND8, PRKRA, EPM2AIP1, PRRC2C, ANGEL2, CCDC66, KAT2A, PRPF38B, PIK3CA, NOL10, EP400, HBP1, TASOR, IWS1, SP140L, NOP58, CEP57, USP37, C2orf69, SNRNP200, STX2, BAZ2A, ZNF138, IVD, MAP4K4, NSD2, TCF25, KDM5A, ZBTB43, SGSM1, MIS18BP1, COBLL1, DMTF1, SPART, CTBP1, TTC3, SMC1A, RNF169, WAPL, LSAMP, TRIM4, SBF2, NUP214, MAP3K1, POGZ, CCDC43, USP15, HOXB4, OSGEP, RABGAP1, CDCA5, TET1, TBC1D5, LCORL, ZNF395, PISD, REEP2, MLC1, WDR48, TPM1, DCP1A, GDI1, DDX18, PDHA1, XPC, HDAC3, ABCD4, PRKAB1, BRCC3, AKT1, TUBGCP3, SCFD1, ANKRD36, TRIP11, CLDN12, PFKFB4, ABCA1, TTC9C, HSPA1A, DFFA, APBB2, NFRKB, ANKRD10, BCAT2, PBRM1, DOCK7, APAF1, PSMC3IP, NCOR2, NPAS3, GMCL1, TIMCC, PHF3, SRSF6, FAM76B, MBOAT2, MYCBP2, FGFR1, DDIAS, PTBP3, HPS4, HP1BP3, TRIM22, MAP4K5, UCHL5, ZNF33A, SAMD4A, MORF4L2, FRA10AC1, NDEL1, CFAP210, UTP6, RPAP3, PARP9, UBXN4, RC3H2, PPP6R3, ACOX1, CDK13, RBM14, SETX, CHD2, ZFC3H1, MKRN2, SF1, CEP250, CBLL1, KAT6A, PHTF2, ZNF680, USP1, POLI, FMC1-LUC7L2, TNPO1, KAT6B, INO80D, NAA35, SHPRH, PRP4K, VIRMA, CDC16, RYK, STX16, SLC5A3, FKBP15, SIPA1L2, KDM3A, FGF11, JMJD6, KLHL28, DICER1, TMEM43, TAF2, AIMP2, MARK3, AKAP17A, ABCE1, UBA3, ZNF451, KIF13B, CCDC136, SP4, DHX15, HMGN1, HPS1, RBMX, HNRNPH1, TXLNG, RSF1, NUP85, LMNA, CEBPZ, PTPRZ1, ZMYM2, SOX6, SUCLA2, PHF21A, MALSU1, KLHL24, NAA38, LRIF1, ELAVL3, RBM22, DIDO1, PCM1, NLGN1, SMARCA4, CBR1, FAT1, USPL1, ZC3H7A, SMARCA5, MYEF2, ILKAP, ANKRD26, TRIM52, ZC3H8, GAPVD1, C17orf75, MORC4, MINDY2, DZIP3, ATP2A2, TPR, AKT2, PNN, ZZEF1, RBM6, UTP18, USP14, CEP295, ELFN1, TMEM116, SLC4A10, RBM39, TRA2A, CDC25B, FMNL2, NRDC, PRKDC, CLASP2, GCFC2, NASP, IGF2BP3, FNIP1, ARID4A, SNX13, CEP112, CEP70, COX19, CEP95, POLR2B, RARS1, EIF4E, ACOT13, POU3F2, CENPF, SRRM2, YARS1, RBSN, WASHC3, CDS2, CHRNB1, HEXA, DBF4, PDCD6IP, COA1, NUP107, CBX5, ATP13A3, CPAP, PREPL, CDK5RAP3, GPS1, FKBP10, NUF2, CDC5L, HNRNPA3, CDK5RAP2, EIF4G2, CCNL2, RBM28, PHF20, PCNT, USP9X, CSKMT, PCSK7, UNK, TSLIG2, EGR3, UPF3B, DNAJC9, SAFB, PMPCB, NARF, DDX51, DDX23, SESN1, SETD5, USP7, CLIP4, DCAF7, ZBTB25, THADA, MTHFD1, TNRC6C, AGO2, ZNF506, FAR1, TNRC18, ARFGEF1, SLC2A3, UBAP2, TOGARAM1, SMC2, NOL11, ICE1, NAA25, TM9SF2, MSI2, CCDC174, RSRC2, WDR70, XRN2, SQLE, BNIP2, ASAP2, ATXN2, NSRP1, PEX2, EDRF1, HSPA4L, ZNF12, COQ9, SRSF5, ZNF563, SAP30BP, ERV3-1, SMARCAD1, METTL14, CREBRF, FNDC3B, VEGFA, LRP6, ZFHX4, THOC1, AP3B1, FDXR, R3HDM2, ALDH7A1, ADD3, PAM, LRRC58, PCMTD2, MDM4, DDX55, SFPQ, TM7SF3, UPF3A, TOX4, MAP7D2, GPBP1, GINS2, PCNX1, ZC3H11A, NAA50, ERCC4, ABHD13, CEP290, SUDS3, NR1D2, ETNK1, AKAP11, CTNND1, WDR11, CNOT4, RNF145, NUB1, WDR43, NUP160, XPNPEP1, RMP64, CREB5, TOP2B, SEC61A1, COMMD4, ATP2C1, UPF2, SRGAP3, PCNX4, HMGCS1, GOLGA3, ZNF326, CPNE1, POU2F1, PHIP, GFM1, USP10, FBXO11, NRDE2, KDM4B, DNM1L, NUP58, ZNF146, ZNF555, LARP4, ITPRID2, MICA, LRRFIP2, UHMK1, CAND1, EXOC7, TLE4, GTF3C3, MRPS26, BLTP1, C11orf58, BTAF1, REV3L, SLFN5, XRN1, VPS13C, GYS1, TAF1, ZKSCAN1, DEK, RASA2, MPLKIP, INTS10, CDC42SE2, CTNNB1, PLEKHA8, SRFBP1, HEXIM1, PDS5B, ZBTB7A, FDFT1, BKGD, SF3B1, PDCD4, ADAM10, RBM38, AP3M2, FRYL, INSR, MICU2, SSU72, TRPM7, RAP2C, RCOR1, CBX6, FAM50A, ATP2B1, CHORDC1, UBXN2A, N4BP2L2, ZC3H14, MAPK1IP1L, VPS26A, STXBP1, SMC4, ATP11B, YEATS2, IMP4, DYNC2H1, ZNF441, MIDEAS, DCP2, WAC, CEP152, ZDBF2, HLTF, CPLANE1, CSGALNACT2, CDC50A, TAF15, CCDC18, CHD3, DBNL, LPP, EIF5B, MTREX, MED13L, SENP5, NCKAP1, GGH, MED6, NAPG, ACBD3, UBE3C, GOLT1B, ATF7IP, TTC17, BRD2, THUMPD2, ZNF431, LMO2, FNDC3A, PAAF1, DNAJC7, DNAJB4, MRPS5, SETD3, GPRC5B, BBC3, SOX2, BRCA1, PER2, RETSAT, CLSPN, DAZAP1, PSRC1, TBC1D14, TGS1, PCF11, GOLGA2, PPP1CC, PMM2, ELP1, DENR, MPHOSPH10, RHOJ, DNAJC30, PCLO, DIPK2A, RNF20, CTDSPL2, PPIG, CCDC50, TP53BP1, KLHL7, CREBZF, CD47, CCNB1, SECISBP2, TBC1D23, YAE1, NUMA1, SRSF1, DSCAM, IQGAP1, PARN, CEP350, RSRC1, NAA15, CCDC186, MDM2, EPS8, FYN, KIF1B, PTPN13, MPHOSPH8, QSER1, SNX5, PHLDA1, IQSEC1, ZNF738, CBFA2T2, ZC3H15, ELP2, ISY1, PRPF8, FGFR1OP2, C12orf75, CEP97, CLK4, HNRNPD, RBM12, COL27A1, PPP1R12A, KANSL1, CHD1, UACA, CSTF3, RIOX2, PTK2, OGT, NBAS, PCGF3, KPNB1, SKIC8, CNTLN, FZD3, NOC3L, NCBP3, PLEKHH2, STAT3, STX10, PSIP1, GPATCH2L, GFPT1, ADAMTS9, AKAP1, KMT2E, DTX3, ITGA7, DCAF16, SUPT7L, RAF1, ZNF518A, PPA2, NEMF, U2AF1, RAD54L2, SLC23A2, SGO2, HMGXB4, CUL3, TNKS, KIF16B, FOXK1, BOD1L1, KANK1, MYO9A, ENSA, CELF1, MKI67, MPHOSPH6, SLC25A36, WDR6, RNF168, PAXBP1, BRD8, ANKRD36C, SNF8, DCAF10, PHF20L1, USP48, RNF24, ICA1, PRKAB2, DPY19L4, DKC1, ANKRD17, ANKRD13A, CNDP2, PRDM4, GATAD1, REL, BRD1, TM2D1, CACNG8, DNAAF9, TRIM33, CAMSAP2, MBNL1, AGPAT5, TFRC, TMEM87A, CEP44, FBXO7, ARHGAP12, ZNF512, ANXA4, CIAO1, RNF213, MMUT, TPX2, DDX46, TTC14, AGAP1, RFC1, CCNT1, ECT2, FNBP4, MXD1, IGF2R, KMT2C, EHMT1, BAG5, KATNBL1, EIF3B, AFTPH, PPIP5K2, SPDL1, UBE2G2, BTBD7, GAS7, NPEPPS, DDX56, TNPO2, CHD9, U2SURP, NUFIP2, ZNF829, POLE4, XRCC2, MEF2A, RB1CC1, OPA1, CSNK1D, ROCK2, PGPEP1, YTHDF3, NOP56, CNTRL, DDB2, RBBP6, VPS26C, MSL1, CDC42BPA, PPP4R3A, ST3GAL5, METTL2B, GNPTAB, RAB34, CCDC88A, ADNP

Column: 41467_2022_29884_MOESM8_ESM.xlsx-Fig_s2h-intersect_with_RNAi_screen_n_9
Genes (9): CCNB1, CTNNB1, KIF15, TPX2, HIF1A, MAP3K2, SATB1, AKT1, PDK1
